Paper: PMC10129960
Source: Rummagene, which extracts columns of genes from supplementary tables. Genes are given as human symbols even where the study used another organism, and not in the table's order.

Column: 432_2022_Article_4083.nxml--Protein
Caption: scoring system was applied to categorize staining intensities (0: no staining, 1: low staining, **2**)  Summary of analyzed proteins and their associations with overall survivalWriterMETTL3METTL4METTL14WTAPKIAA1429EraserFTOALKBH5ReaderHNRNPA2B1HNRNPCYTHDC1YTHDF1YTHDF2YTHDF3
Genes (13): ALKBH5 FTO HNRNPA2B1 HNRNPC METTL14 METTL3 METTL4 VIRMA WTAP YTHDC1 YTHDF1 YTHDF2 YTHDF3
